Paper: PMC10104070
Gene lists read by software from the paper's tables and supplementary files (Rummagene). Names were converted to human gene symbols, whatever the organism studied; row order is not kept.

Column: media-1.pdf-1-Protein_2
Caption: In addition, novel subunit pairs undergoing Co-TA were detected (**Table S1**)
Genes (6): TAF1, TAF11, TAF13, TAF2, TAF5, TAF6

Column: media-1.pdf-1-Protein_2_1
Caption: In addition, novel subunit pairs undergoing Co-TA were detected (**Table S1**)
Genes (6): TAF1, TAF6, TAF7, TAF8, TAF9, TBP

Column: media-1.pdf-6-TAF1_24
Caption: In addition, novel subunit pairs undergoing Co-TA were detected (**Table S1**)
Genes (15): GAPDH, SUPT7L, TAF1, TAF10, TAF11, TAF12, TAF13, TAF2, TAF4, TAF5, TAF6, TAF7, TAF8, TAF9, TBP

Column: nihpp-2023.04.05.535704v1.pdf-3-TAF3
Genes (5): TAF4, TAF5, TAF6, TAF7, TAF8

Column: nihpp-2023.04.05.535704v1.pdf-4-Unnamed_2
Genes (8): TAF1, TAF2, TAF4, TAF4B, TAF5, TAF6, TAF7, TAF8

Column: nihpp-2023.04.05.535704v1.pdf-4-Unnamed_4
Genes (9): TAF1, TAF2, TAF3, TAF4, TAF4B, TAF5, TAF6, TAF7, TAF8

Column: nihpp-2023.04.05.535704v1.pdf-5-TAF9; nihpp-2023.04.05.535704v1.pdf-5-TAF9_1
Genes (6): TAF10, TAF11, TAF12, TAF13, TAF9B, TBP

Column: nihpp-2023.04.05.535704v1.pdf-8-Unnamed_0
Genes (9): PPIB, TAF1, TAF2, TAF3, TAF4, TAF5, TAF6, TAF7, TAF9

Column: nihpp-2023.04.05.535704v1.pdf-8-Unnamed_5
Genes (7): PPIB, TAF1, TAF2, TAF4, TAF5, TAF6, TAF7

Column: nihpp-2023.04.05.535704v1.pdf-8-Unnamed_9; nihpp-2023.04.05.535704v1.pdf-8-Unnamed_12
Genes (9): PPIB, TAF1, TAF2, TAF3, TAF4, TAF5, TAF6, TAF7, TAF8

Column: nihpp-2023.04.05.535704v1.pdf-9-Unnamed_1
Genes (9): TAF13, TAF2, TAF3, TAF5, TAF6, TAF7, TAF8, TAF9, TBP

Column: nihpp-2023.04.05.535704v1.pdf-9-Unnamed_6
Genes (10): PPIB, TAF1, TAF13, TAF2, TAF3, TAF4, TAF5, TAF6, TAF8, TBP

Column: nihpp-2023.04.05.535704v1.pdf-14-TAF1; nihpp-2023.04.05.535704v1.pdf-14-TAF1_1; nihpp-2023.04.05.535704v1.pdf-14-TAF1_2; nihpp-2023.04.05.535704v1.pdf-17-nuclear_TAF2_IP; nihpp-2023.04.05.535704v1.pdf-17-Unnamed_3
Genes (16): TAF1, TAF10, TAF11, TAF12, TAF13, TAF2, TAF3, TAF4, TAF4B, TAF5, TAF6, TAF7, TAF8, TAF9, TAF9B, TBP

Column: nihpp-2023.04.05.535704v1.pdf-15-TAF1_TAF2; nihpp-2023.04.05.535704v1.pdf-15-TAF1TAF2
Genes (13): TAF10, TAF11, TAF12, TAF13, TAF3, TAF4, TAF4B, TAF5, TAF6, TAF7, TAF8, TAF9, TAF9B

Column: nihpp-2023.04.05.535704v1.pdf-16-Unnamed_3
Genes (8): TAF1, TAF2, TAF3, TAF4B, TAF5, TAF6, TAF7, TAF8

Column: nihpp-2023.04.05.535704v1.pdf-16-Unnamed_5
Genes (6): TAF1, TAF2, TAF3, TAF4B, TAF5, TAF6

Column: nihpp-2023.04.05.535704v1.pdf-16-Unnamed_7
Genes (7): TAF1, TAF2, TAF3, TAF4, TAF4B, TAF5, TAF6
